Paper: PMC7075957
Gene lists read by software from the paper's tables and supplementary files (Rummagene). Names were converted to human gene symbols, whatever the organism studied; row order is not kept.

Column: 41398_2020_776_MOESM2_ESM.docx-4-Unnamed_0
Caption: Supplementary Results File
Genes (21): IL4, IL10, CXCL10, IL15, IL13, IL17A, FGF2, IL9, IL5, IL2, VEGFA, CCL7, IL6, IL3, IL7, CCL11, CX3CL1, CCL4, CXCL1, CCL2, CCL3

Column: 41398_2020_776_MOESM2_ESM.docx-5-Unnamed_0; 41398_2020_776_MOESM2_ESM.docx-8-Unnamed_0; 41398_2020_Article_776.nxml--Unnamed_0
Caption: Supplementary Results File
Genes (23): IL17A, CCL22, CX3CL1, IL4, FGF2, IL7, IL15, IL9, CXCL1, CCL4, CCL11, IL2, VEGFA, CCL7, IL5, CXCL10, CCL2, IL10, CCL3, IL6, IL13, IL3, EGF

Column: 41398_2020_776_MOESM2_ESM.docx-6-Unnamed_0
Caption: Supplementary Results File
Genes (22): IL10, IL13, IL5, CCL7, CX3CL1, IL15, CCL2, VEGFA, IL9, CCL4, CXCL10, CCL11, FGF2, IL4, IL6, EGF, IL17A, IL2, IL7, CXCL1, IL3, CCL3

Column: 41398_2020_776_MOESM2_ESM.docx-7-Unnamed_0
Caption: Supplementary Results File
Genes (22): IL9, IL10, CCL2, IL7, CXCL1, IL2, IL15, IL5, CCL3, FGF2, VEGFA, IL6, IL3, IL13, CCL7, CCL4, CCL11, CX3CL1, CXCL10, IL17A, IL4, CCL22
